Paper: PMC9939659
Source: Rummagene, which extracts columns of genes from supplementary tables. Genes are given as human symbols even where the study used another organism, and not in the table's order.

Column: Table1.XLSX-Sheet1-NR4A1
Caption: Click here for additional data file
Genes (33): ATF3, B3GNT3, CA9, CAMK2N1, CCL20, CD109, CDA, CST1, CXCL1, DKK1, DUSP5, FGFBP1, FOSL1, GEM, GJB2, GJB3, GJB5, IER3, KRT16, KRT17, KRT6A, LAMC2, MMP1, NR4A2, PHLDA1, RHOB, SOX9, STEAP1, TCIM, TCN1, TM4SF4, TNS4, TRIM29
